Gene lists read by software from the paper's tables and supplementary files (Rummagene). Names were converted to human gene symbols, whatever the organism studied; row order is not kept.

Genes (5): CTCF ERG MYC AR FOXA1
Column: mmc2.xlsx-Experiments-Unnamed_2
Caption: See **Table S1**  Table S1. List of the datasets, and siRNA/primer sequences used, related to Figure 1 and STAR Methods

Genes (5): HNRNPK ACTB B2M SRSF1 HNRNPL
Column: mmc2.xlsx-qRT-PCR_Primers-Unnamed_0
Caption: See **Table S1**  Table S1. List of the datasets, and siRNA/primer sequences used, related to Figure 1 and STAR Methods

Genes (12): SF3B4 PRPF8 PTBP1 HNRNPK RBM22 HNRNPU SF3A3 HNRNPC CDC40 U2AF2 SMNDC1 HNRNPM
Column: mmc6.xlsx-Top_tetramer-PWM_similarities-Unnamed_0
Caption: Primer-BLAST tool (https://www.ncbi.nlm.nih.gov/tools/primer-blast) and commercially synthesised (Integrated DNA Technologies). Primer sequences are listed in **Table S5**  Table S5. Results of the splicing code analysis, related to Figure 4

Genes (62): FASTKD2 RBFOX2 HNRNPC TAF15 PPIG GRWD1 PTBP1 TIA1 XPO5 SUPV3L1 SFPQ GTF2F1 SRSF7 FASTKD4 FAM120A LIN28B XRCC6 HNRNPU BUD13 SUB1 TRA2A FUBP3 CSTF2T UCHL5 CDC40 HNRNPK BCCIP DDX59 ILF3 SF3B4 DKC1 SF3A3 RO60 SUGP2 PCBP2 U2AF1 NKRF LSM11 U2AF2 AGGF1 GRSF1 DDX55 RBM22 SRSF9 QKI HNRNPM HNRNPUL1 PRPF8 NCBP2 SMNDC1 NOL12 EIF3D IGF2BP1 HNRNPA1 DDX6 SND1 LARP4 LARP7 XRN2 SRSF1 DDX3X CSTF2
Column: mmc6.xlsx-sequence_similarity_score-Unnamed_0; mmc6.xlsx-map_similarity-Unnamed_0; mmc6.xlsx-matching_score-Unnamed_0

Genes (148): SRSF10 HNRNPA2B1 PRPF40A RBM25 BCAS2 THOC3 SNU13 SLU7 PRPF4 SRSF7 SF3B2 TRA2B HNRNPA3 PRPF8 SRSF4 CHERP WBP11 PLRG1 CRNKL1 CWC15 MAGOH SFPQ DDX5 PTBP1 LSM4 SART3 RBM28 SRSF6 DDX23 AQR RBFOX1 HNRNPU XAB2 DAZAP1 HNRNPM SYF2 CDC40 HNRNPL LSM6 SNRPA1 SF3A2 SF3A1 MBNL1 RBM41 DDX39B SNRNP200 DDX42 SNRPA ZNF638 SNRPB2 USP39 QKI CDC5L U2SURP SRSF5 SRSF8 EIF4A3 HNRNPA1 SNW1 PRPF38A U2AF1 RBM5 SF3B3 TXNL4A DHX15 SRSF2 PPIE LSM2 FUS PRPF19 RBM22 DHX38 HNRNPC THOC2 PCBP2 DDX46 THOC1 SNRNP40 PRPF38B PHF5A HNRNPA1L2 PRPF40B PRPF6 TIA1 KHDRBS2 SNRPD1 HNRNPK RBM8A RALY ISY1 NCBP1 DHX16 RBM4 LSM3 SNRPC RBMX SNRNP70 PABPC1 SNRPE RBM42 SMNDC1 SNRPF SNRPD2 SF3B4 SNRNP27 PRPF31 YBX1 SRSF3 PRPF3 ZMAT2 PPIL1 SF3B1 TRA2A SF3A3 ACIN1 ESRP2 DHX8 KHDRBS3 NCBP2 PABPN1 HSPA1A HSPA8 HNRNPLL SF3B5 PPIH PUF60 RBM17 TARDBP SRSF1 LSM7 MAGOHB PCBP1 PQBP1 PRPF18 U2AF2 SNRPD3 KHDRBS1 LSM5 FMR1 CTNNBL1 BUD31 EFTUD2 SART1 SRSF9 SNRPG HNRNPH2 ZCRB1 SNRPB
Column: mmc4.xlsx-Primary_PC-Unnamed_0; mmc4.xlsx-mCRPC-Unnamed_0
Caption: log2(FC) of median transcripts per million ≥0.2 were considered as altered (Figures S2A–S2C and **Table S3**)  Table S3. Results of differential gene expression analyses and in vitro validations, related to Figure 1

Genes (71): CRNKL1 SRSF5 CDC40 SF3B4 DHX15 PRPF8 KHDRBS3 PRPF4 SRSF1 SRSF8 RBM8A SNRPD2 DDX5 ESRP2 SNRNP200 RBM41 SMNDC1 EFTUD2 CDC5L DDX46 SRSF10 SYF2 SF3A2 SF3A1 SNRNP40 SNRNP27 KHDRBS1 AQR HNRNPLL RBM22 PRPF6 HNRNPL PRPF40A BUD31 U2AF2 RBM25 SNRNP70 U2SURP WBP11 THOC2 SF3A3 HNRNPK CHERP SF3B3 XAB2 PRPF19 FMR1 TARDBP SLU7 HNRNPH2 PRPF38A PRPF38B USP39 PTBP1 SNW1 SRSF9 RBM42 SNRPA DHX8 LSM7 SF3B2 RALY HNRNPM ZNF638 EIF4A3 SF3B1 HNRNPC HSPA8 SF3B5 NCBP1 HNRNPU
Column: mmc4.xlsx-DE_SRGs_in_VCaP_and_PC3_RNAseq-Unnamed_0

Paper: PMC9532847
